Paper: PMC8342536
Source: Rummagene, which extracts columns of genes from supplementary tables. Genes are given as human symbols even where the study used another organism, and not in the table's order.

Column: 41598_2021_95417_MOESM3_ESM.txt--Protein_name
Caption: expressed, this included 72 proteins overexpressed and 51 proteins underexpressed in PCa (Supplementary Table **S2**)  Supplementary Information 3
Genes (72): FLNA SORBS1 SMTN CALD1 EEF2 SELENBP1 NPM1 RPL7 RPL4 ALDH6A1 TPM1 LAMC1 HNRNPA2B1 ANXA2 COL6A1 HNRNPM TLN1 MYH11 TAGLN MYL9 PHB1 COL6A3 NID1 MYLK RPS7 SYNM MDH2 HNRNPK AOC3 XRCC6 TKT HSPE1 HSP90AB1 SRSF1 FLNC RPL13 RPL24 S100A6 HNRNPC IDH1 ACTN1 PDLIM7 CKB ATP5F1B XRCC5 HADHB NUCLEOLIN CTSD TNS1 NUMA1 SFPQ CNN1 COL6A2 PDIA4 APRT MCCC2 VCL ANXA6 DES LAMB2 HSPG2 HSPD1 MYL6 LMNA TUFM RPL7A HSPA9 DPYSL3 FASN ACP3 HSP90B1 TF
